Source: Rummagene, which extracts columns of genes from supplementary tables. Genes are given as human symbols even where the study used another organism, and not in the table's order.

Genes (16): APMAP AXIN1 BLM CALHM1 CCDC88C DGKD DUS2 JAK1 KMT2C MTSS1 MVD NMUR1 RAB11FIP1 SIK3 USP36 VKORC1
Column: 41525_2024_Article_438.nxml-Table_3-Gene_ID_s

Genes (19): ACER2 ACTN1 DNAI7 ETFRF1 HERC2 KLC4 KRT19 METTL5 MNAT1 MRPL2 NR2F2 RPS15 RSU1 SPDYE4 SSBP4 TSEN2 TTLL1 YAE1 YWHAQ
Column: 41525_2024_438_MOESM1_ESM.pdf-0-Gene_ID_s

Paper: PMC11530621
